Source: Rummagene, which extracts columns of genes from supplementary tables. Genes are given as human symbols even where the study used another organism, and not in the table's order.

Genes (10): GAPDH, RPLP0, TLR1, TLR2, TLR3, TLR4, TLR6, TLR7, TLR8, TLR9
Column: v1.xml-Table_I-Symbol

Paper: PMC2952342
